Source: Rummagene, which extracts columns of genes from supplementary tables. Genes are given as human symbols even where the study used another organism, and not in the table's order.

Genes (7): ATM, BARD1, BRCA1, BRCA2, CHEK2, FANCM, MSH6
Column: v1.xml-Table_2-Gene

Paper: PMC4754121
